Paper: PMC11445535 (part 3 of 4)
Gene lists read by software from the paper's tables and supplementary files (Rummagene). Names were converted to human gene symbols, whatever the organism studied; row order is not kept.

Column: 41467_2024_52888_MOESM5_ESM.xlsx-Supplementary_table_3-Unnamed_4
Genes (2229): ABCA10, ABCA12, ABCA5, ABCA6, ABCB8, ABCB9, ABCC3, ABHD11, ABHD17C, ABHD8, ABTB1, ACAA2, ACACB, ACADS, ACAP1, ACBD4, ACCS, ACHE, ACOT11, ACOT12, ACOT6, ACOT9, ACOX2, ACP6, ACSF2, ACSL3, ACSS3, ACTL10, ACTN1, ACTR3C, ADAM12, ADAM19, ADAM33, ADAM9, ADAMTS1, ADAMTS3, ADAMTS9, ADAMTSL4, ADAMTSL5, ADARB1, ADGRB2, ADGRE2, ADGRG7, ADGRL2, ADH7, ADM, ADORA1, ADPRH, ADRA1D, ADRB1, ADSS1, ADTRP, AEBP1, AEN, AFAP1L1, AFP, AGBL2, AGBL3, AGBL4, AGMO, AGPAT2, AGR3, AGTR1, AGTRAP, AHNAK, AHNAK2, AHR, AIFM2, AK7, AKR7A3, ALDH1A1, ALDH1L1, ALDH3A1, ALDH7A1, ALG1, ALK, ALS2CL, AMIGO2, AMT, ANG, ANGPT1, ANGPT2, ANKAR, ANKK1, ANKMY2, ANKRD29, ANKRD35, ANKRD42, ANKRD45, ANKRD53, ANKRD9, ANO7, ANPEP, ANXA1, ANXA2, ANXA2R, ANXA4, ANXA5, AOPEP, AOX1, AP1S1, AP1S3, AP2A2, AP4M1, AP5Z1, APCDD1L, APOB, APOBEC3B, APOBEC3C, APOBEC3D, APOBEC3F, APOBEC3G, APOL1, AQP2, AQP5, AQP6, AQP9, ARAP2, ARAP3, AREG, ARHGAP18, ARHGAP26, ARHGAP29, ARHGEF28, ARHGEF35, ARL4A, ARL4C, ARL9, ARMC2, ARMC9, ARPC1A, ARPC1B, ARRDC4, ARSD, ARSF, ARSG, ARSI, ARSJ, ARSL, ART3, ARX, ASL, ASPHD2, ASS1, ATAD3C, ATG9B, ATP10D, ATP1A1, ATP2B1, ATP5MF, ATP8B1, ATRX, B3GALT4, B3GNT4, B3GNT5, B3GNT7, B3GNT8, B3GNT9, B4GALNT4, B9D2, BACE2, BAIAP2L1, BAIAP3, BANK1, BATF3, BBOF1, BCAM, BCAP29, BCAR3, BCAT1, BCL2L12, BCL3, BCL7B, BDH1, BDKRB2, BEAN1, BEST4, BET1, BET1L, BGN, BHLHA15, BHLHE40, BICC1, BICD1, BICDL2, BIK, BIRC3, BLM, BLVRB, BMAL1, BMAL2, BMP5, BNC2, BRAT1, BSCL2, BST2, BTBD6, C10orf67, C16orf89, C1QTNF1, C1QTNF2, C1QTNF7, C1QTNF9, C1R, C1RL, C1S, C20orf96, C22orf15, C2CD2, C2CD4A, C2orf81, C4BPB, C5AR1, C6orf118, C6orf141, C6orf15, C7orf57, C8orf48, CA11, CA12, CA2, CA3, CA5B, CA9, CABCOCO1, CABP4, CACNA1F, CACNA1G, CACNG6, CACNG8, CADM1, CADPS2, CALD1, CALHM1, CALHM2, CALU, CAMK2B, CAMK2D, CAMK4, CANX, CAPG, CAPN12, CAPN9, CAPRIN2, CAPS, CARD16, CARD19, CARHSP1, CARMIL1, CASP1, CASP3, CASP4, CASP8, CAST, CATIP, CATSPER1, CAV2, CAVIN1, CAVIN3, CBLN3, CBR1, CBR3, CCDC102A, CCDC110, CCDC122, CCDC125, CCDC146, CCDC152, CCDC170, CCDC184, CCDC24, CCDC3, CCDC30, CCDC40, CCDC61, CCDC74A, CCDC74B, CCDC8, CCDC9, CCL2, CCL26, CCL27, CCL28, CCL5, CCM2, CCN1, CCN4, CCNO, CCR10, CCR2, CD109, CD151, CD163, CD164, CD1A, CD2, CD247, CD248, CD274, CD276, CD300E, CD302, CD3D, CD3E, CD3G, CD40LG, CD44, CD48, CD52, CD58, CD6, CD63, CD7, CD70, CD72, CD79B, CD8A, CD8B, CD96, CD99, CDC42BPG, CDC42EP5, CDCA7L, CDH2, CDH4, CDH6, CDHR2, CDK14, CDKN1A, CDR2, CDRT4, CDS1, CDSN, CEACAM1, CEBPD, CELSR1, CEMIP, CEMIP2, CENPV, CEP112, CEP15, CEP19, CEP41, CER1, CES1, CES3, CFAP100, CFAP107, CFAP119, CFAP126, CFAP144, CFAP161, CFAP184, CFAP206, CFAP210, CFAP221, CFAP251, CFAP298, CFAP410, CFAP43, CFAP45, CFAP53, CFAP54, CFAP57, CFAP58, CFAP69, CFAP73, CFAP77, CFAP90, CFAP91, CFAP92, CFAP96, CFB, CFH, CFI, CFP, CGAS, CGNL1, CHAC1, CHAF1B, CHCHD10, CHCT1, CHDH, CHI3L1, CHI3L2, CHID1, CHL1, CHLSN, CHMP2A, CHODL, CHPF, CHPF2, CHRDL2, CHRM3, CHRNA1, CHRNA6, CHRNB1, CHRNB4, CHST12, CHST2, CHST4, CHST6, CHST7, CHSY1, CIMAP1C, CIMAP3, CIMIP2C, CIMIP5, CIMIP6, CISH, CITED2, CKMT2, CLBA1, CLCF1, CLCN2, CLCNKA, CLCNKB, CLDN1, CLDN10, CLDN12, CLDN23, CLDN4, CLDND2, CLEC12A, CLEC18A, CLEC18B, CLEC18C, CLEC2B, CLEC5A, CLIC1, CLIC3, CLIP1, CLMP, CLN6, CLRN3, CLU, CLUL1, CLYBL, CMKLR2, CMTM3, CMYA5, CNGA3, CNIH3, CNMD, CNN1, CNPY4, CNTNAP3, COBL, COCH, COL12A1, COL16A1, COL18A1, COL1A1, COL1A2, COL21A1, COL25A1, COL27A1, COL3A1, COL4A1, COL4A2, COL5A1, COL5A2, COL5A3, COL6A1, COL6A2, COL8A1, COL8A2, COLEC11, COLGALT1, COPZ2, CORO2A, COTL1, COX7A1, COXFA4L3, CP, CPA4, CPD, CPEB2, CPNE4, CPNE8, CPPED1, CPQ, CPSF4, CPZ, CR1, CRACR2A, CRACR2B, CRB2, CRCP, CREB3L1, CRELD2, CRIP1, CRIP2, CRISPLD1, CRISPLD2, CRPPA, CRTAM, CRYGD, CSF3, CSPG4, CSRP1, CSRP2, CST3, CST6, CST7, CSTA, CTBS, CTF1, CTHRC1, CTSA, CTSK, CUL7, CXCL1, CXCL10, CXCL11, CXCL14, CXCL2, CXCL3, CXCL5, CXCL8, CXCR3, CXCR4, CXXC5, CYB561, CYB5D1, CYB5R1, CYB5R2, CYBRD1, CYCS, CYGB, CYP11A1, CYP27A1, CYP2S1, CYP4V2, CYP51A1, DACT1, DBNDD1, DBX2, DCDC2, DCHS2, DCTD, DDB2, DDIT4L, DDRGK1, DEDD2, DEMA1, DENND2A, DENND2D, DERL3, DES, DGKZ, DHCR7, DHH, DHRS13, DHX58, DIRAS3, DKK3, DLC1, DMKN, DMRT1, DMRTA2, DMTN, DNAAF1, DNAAF11, DNAAF3, DNAAF5, DNAAF8, DNAH11, DNAH5, DNAH9, DNAI3, DNAI4, DNAJA4, DNAJB1, DNAJB6, DNAJC22, DNALI1, DNASE1L1, DNMT3A, DOCK6, DOK1, DOK3, DOK5, DOK7, DPF3, DPP4, DPP7, DPY19L1, DPYD, DRAM1, DRC1, DRC12, DRC2, DRC4, DRC7, DRC9, DRG2, DSG2, DUSP23, DUSP3, DUSP4, DUSP5, DUSP6, DYNC2I2, DYNLRB2, DYNLT2B, DYNLT3, DYNLT4, DYNLT5, DYRK3, E2F7, ECE1, ECHDC2, ECM2, EDA2R, EDARADD, EDN2, EEF1A2, EEF1AKMT1, EFCAB10, EFCAB6, EFEMP1, EFEMP2, EFHC1, EFHC2, EFNA5, EFNB2, EGF, EGFL6, EGFR, EGR1, EHBP1L1, EHD2, EID3, EIF4EBP3, ELANE, ELF3, ELF4, ELF5, ELK3, ELL3, ELMOD2, ELN, ELOVL2, ELOVL3, ELOVL6, EMID1, EMILIN1, EMILIN2, EMILIN3, EML2, EMP1, EMP2, EMP3, ENPEP, ENTPD3, EOGT, EOLA1, EPAS1, EPCIP, EPDR1, EPHA1, EPHA2, EPHB4, EPHX2, EPO, EPOR, EPPK1, EPS8L2, ERBB2, ERICH3, ERRFI1, ESM1, ESPNL, ESRRG, ETHE1, ETV2, ETV4, ETV5, ETV7, EVA1B, EVA1C, EVC, EVC2, EXOC3L2, EXTL3, EYA2, EYA4, F11R, F3, FABP5, FABP7, FAH, FAHD2B, FAM110C, FAM114A1, FAM167B, FAM181A, FAM185A, FAM20A, FAM20C, FAM221A, FAM241B, FAM3C, FAM3D, FAM43A, FAM43B, FAM50B, FAM53A, FAM78B, FAM81A, FAM81B, FAM86B1, FAM86B2, FAP, FAR2, FAS, FASTK, FBF1, FBLIM1, FBLN1, FBLN5, FBLN7, FBP1, FBXL13, FBXO17, FBXO22, FBXO24, FBXO27, FBXO39, FBXO4, FBXO41, FBXO6, FCAR, FCGBP, FCGR2B, FCGR2C, FCHSD1, FDXR, FER1L5, FES, FEZF1, FGF1, FGFR1, FGFR3, FGFRL1, FGGY, FHAD1, FHIP1A, FHL2, FIGNL2, FKBP10, FKBP11, FKBP1B, FKBP5, FKBP9, FLNC, FLT3LG, FMNL1, FMOD, FNDC11, FNDC3B, FNDC4, FOLR1, FOSL1, FOSL2, FOXC1, FOXJ1, FREM1, FREM2, FRZB, FSCN2, FSIP1, FSTL1, FSTL3, FUCA2, FURIN, FUT7, FXYD1, FZD1, FZD5, FZD6, FZD7, FZD8, G0S2, GABRA2, GABRA4, GADD45A, GADD45B, GAL3ST4, GALC, GALM, GALNS, GALNT11, GALNT12, GALNT3, GALNT4, GALNT5, GAMT, GAPDH, GAPT, GARIN5A, GAS2L3, GAS6, GATA3, GATA4, GATAD1, GATD1, GATM, GBP1, GBP3, GBP5, GCH1, GCHFR, GCK, GCKR, GCNT1, GDA, GDF15, GDPD2, GFI1, GGACT, GGCT, GGN, GGT5, GHDC, GJA1, GJB2, GJD3, GLI3, GLMP, GLRA2, GMPR, GNA12, GNAT1, GNB2, GNG11, GP6, GPA33, GPC4, GPC5, GPI, GPNMB, GPR108, GPR135, GPR141, GPR143, GPR157, GPR171, GPR174, GPR3, GPR37L1, GPR39, GPRASP1, GPRC5A, GPRC5C, GPX8, GRAMD1C, GRAMD2A, GRB10, GREB1, GRIK1, GRPEL2, GSAP, GSDMD, GSG1, GSTK1, GSTM5, GSTP1, GSX2, GUCA1A, GUCY2C, GUSB, GXYLT2, GYG2, GYS1, GZMA, GZMB, GZMK, H2AJ, H2BC5, H2BC9, H3C8, H4C16, H4C4, H6PD, HAL, HAMP, HAO1, HAPLN4, HAS1, HDAC10, HDAC7, HDDC3, HDHD3, HEATR4, HEBP1, HEBP2, HERC5, HES1, HES2, HEXB, HEYL, HFE, HGD, HHAT, HIC1, HILPDA, HIPK4, HIVEP2, HIVEP3, HKDC1, HLA-A, HLA-F, HLCS, HMGA2, HMSD, HNF4G, HOATZ, HOMER1, HOMER2, HOPX, HORMAD2, HOXA1, HOXA3, HOXA5, HOXA6, HOXB13, HOXB2, HOXB3, HOXB4, HOXB5, HOXB6, HOXB7, HOXB8, HOXB9, HOXC10, HOXC11, HOXC13, HOXC6, HOXC8, HOXD11, HP, HPCA, HPD, HPDL, HPS1, HRAS, HRH1, HS3ST3A1, HS3ST3B1, HSBP1L1, HSD11B1, HSD17B6, HSD17B8, HSD3B7, HSPA1B, HSPA2, HSPA5, HSPA6, HSPB1, HSPB6, HSPG2, HTR1D, HTR3A, HTRA1, HTRA3, HVCN1, HYCC1, IBSP, ICAM1, ICAM3, IDH1, IDO1, IDS, IER5, IER5L, IFI30, IFI35, IFITM1, IFITM2, IFITM3, IFNGR2, IFT22, IFT56, IFT57, IGDCC4, IGFBP2, IGFBP3, IGFBP6, IGSF3, IKBIP, IL11, IL13RA1, IL15, IL17RB, IL17RC, IL1RAP, IL20RA, IL22RA1, IL27RA, IL2RA, IL2RB, IL32, IL33R, IL7, IL7R, IMPA2, IMPDH1, INHBB, INPP4B, INTU, IQCE, IQCH, IQGAP1, IQSEC1, IQUB, IRAK2, IRF1, IRF2BPL, IRF3, IRF7, IRGM, IRS2, ISG20, ISLR2, ITGA1, ITGA2, ITGA3, ITGA4, ITGA5, ITGA6, ITGA7, ITGB5, ITGB8, ITGBL1, ITPKA, ITPR3, ITPRID1, ITPRIP, ITPRIPL1, ITPRIPL2, JHY, JMJD8, JOSD2, JPH1, JUP, KANK2, KATNAL2, KCNE1, KCNE4, KCNE5, KCNF1, KCNH3, KCNJ6, KCNJ8, KCNMB1, KCNN4, KCNS1, KCTD12, KCTD14, KCTD21, KDELR1, KDELR2, KDELR3, KHDC1, KHNYN, KIAA0040, KIAA0825, KIAA1217, KIAA1614, KIF16B, KIF9, KIFC3, KIRREL2, KISS1R, KL, KLF10, KLF16, KLF17, KLF5, KLHDC7A, KLHDC8A, KLHDC9, KLHL10, KLHL26, KLHL29, KMO, KNDC1, KRT18, KRT7, KRT8, KRT80, L3MBTL4, LAMA1, LAMA2, LAMA4, LAMB1, LAMB2, LAMB3, LAMC1, LANCL3, LAP3, LATS2, LBP, LBX2, LCA5L, LCK, LCTL, LDAF1, LDHA, LDLR, LDLRAD2, LEF1, LEMD1, LENG9, LETM2, LFNG, LGALS1, LGALS12, LGALS3, LGALS8, LGI1, LGR4, LGR6, LHFPL6, LIAT1, LIF, LILRA5, LILRA6, LILRB2, LILRB3, LIN7A, LINGO3, LIPH, LITAF, LMAN2, LMF1, LMF2, LMLN, LMNA, LMNTD1, LMO2, LMO3, LONRF2, LOX, LOXL1, LOXL4, LPCAT1, LRAT, LRATD1, LRGUK, LRP1, LRRC15, LRRC2, LRRC32, LRRC34, LRRC43, LRRC56, LRRC61, LRRC73, LRRC75A, LRRC8E, LRRFIP1, LRRIQ1, LSP1, LTBP1, LTBP2, LTBR, LTF, LURAP1L, LY6E, LY9, LYNX1, LYPD1, LYSMD4, LZTS1, MAB21L1, MACC1, MAFF, MAFK, MAK, MALL, MALSU1, MAMDC2, MAN1C1, MAOB, MAP1LC3A, MAP1LC3C, MAP2K3, MAP3K6, MAP3K7CL, MAPK13, MARCO, MARVELD1, MAST4, MATCAP2, MBOAT1, MBOAT7, MCC, MCEMP1, MCTP1, MCTP2, MCUB, MDFIC, MDH1B, MDK, MED10, MEDAG, MEGF10, MEI1, MEIS1, MELTF, MEOX2, MEST, MET, METRNL, METTL24, METTL27, MGARP, MGAT4B, MGST2, MICA, MICAL2, MICALL2, MID1, MINDY4, MLC1, MLH3, MLPH, MMP11, MMP14, MMP2, MMP9, MNMIP1, MOCOS, MORN1, MORN3, MOSPD3, MOXD1, MPL, MPO, MPV17L, MPZL2, MR1, MRAP2, MRC2, MRGPRX3, MRI1, MRM2, MRPL17, MSMO1, MSN, MT1A, MT1E, MT1F, MT1G, MT1M, MT3, MTARC2, MTFP1, MTHFS, MTTP, MTUS1, MUC12, MUCL3, MX1, MXRA5, MXRA7, MXRA8, MYADM, MYBPC2, MYBPH, MYCBPAP, MYD88, MYH9, MYL12A, MYL5, MYL9, MYO15A, MYO1B, MYO1C, MYO1E, MYO1G, MYO5C, MYOF, MYOG, MYOM1, MYPOP, MZF1, NAAA, NAALADL2, NAB2, NACC2, NAGPA, NAMPT, NAP1L4, NAT14, NBEAL2, NBPF15, NCEH1, NCMAP, NDRG1, NECTIN2, NEDD9, NEIL1, NEK11, NEK6, NEK8, NELL2, NEMP2, NEO1, NES, NEURL3, NFATC1, NFATC4, NFE2, NFE2L3, NFKBIZ, NGFR, NHSL3, NIBAN1, NIPAL2, NIPAL3, NIPSNAP2, NIPSNAP3A, NKX2-5, NKX3-1, NLRP12, NLRP2, NME3, NME5, NME8, NMI, NMNAT3, NMRAL1, NMRK1, NMUR1, NNAT, NNMT, NOCT, NOD1, NOD2, NOL3, NOS2, NOTCH3, NOX4, NOXA1, NPAS1, NPAS2, NPEPL1, NPNT, NPPB, NPTX2, NPY2R, NQO2, NR1I2, NR2E1, NR2F2, NR3C2, NRAP, NRCAM, NRN1, NRP1, NRSN2, NSUN5, NSUN7, NT5E, NTAN1, NTNG1, NUAK2, NUCB1, NUDT16, NUDT19, NUGGC, NUMBL, NUP210, NWD1, NXPH4, OAF, OAS3, OBSL1, OCIAD2, OCSTAMP, ODAD1, ODAD3, ODAD4, OGDHL, OLFML1, OLFML2A, OPLAH, OR51E1, ORAI1, ORAI2, OSBPL10, OSBPL3, OSMR, OTOS, OTP, OTX1, OXTR, P2RY1, P3H1, P3H2, P4HA2, P4HB, PABPC1L, PACSIN3, PAK1, PAK6, PALM2AKAP2, PALM3, PAM, PAMR1, PANX2, PAOX, PAPPA, PARP10, PARP12, PARVA, PARVB, PAWR, PAX8, PCBD1, PCDH1, PCDH9, PCDHA11, PCDHB8, PCDHGA9, PCOLCE, PCSK1, PCSK4, PCSK5, PDCD1, PDCD1LG2, PDE1C, PDE6B, PDE7B, PDGFA, PDGFRL, PDIA3, PDIA4, PDK3, PDLIM1, PDLIM3, PDLIM4, PDLIM7, PDPN, PDZD2, PDZK1IP1, PEG3, PERP, PFKFB4, PFKL, PFN4, PGAP2, PGCKA1, PGGHG, PGPEP1, PHETA2, PHF11, PHKA2, PHLDA2, PHLDA3, PHRF1, PI3, PICK1, PIERCE1, PIEZO1, PIGB, PILRB, PIM2, PIM3, PIPOX, PIR, PIRT, PITPNM1, PIWIL4, PKD1L2, PKD2, PKIB, PLA2G2A, PLA2G5, PLA2R1, PLAAT2, PLAAT3, PLAAT5, PLAGL1, PLAT, PLAU, PLAUR, PLBD1, PLCE1, PLCH1, PLD2, PLD3, PLEKHA4, PLEKHA7, PLEKHF1, PLEKHG1, PLEKHG5, PLIN3, PLK2, PLK3, PLOD1, PLOD2, PLOD3, PLP2, PLPPR4, PLS3, PLSCR1, PLSCR4, PLTP, PLXNB2, PLXND1, PMEPA1, PMFBP1, PMM2, PMP22, PNMA2, PNMT, PNPLA2, PNPLA4, PODNL1, POFUT2, POGLUT3, POLR1D, POLR2L, PON2, POPDC2, POSTN, POTEM, POU2AF3, POU6F2, PPARGC1A, PPCS, PPEF1, PPIC, PPIL6, PPL, PPM1J, PPM1M, PPP1R13L, PPP1R15A, PPP1R16A, PPP1R1C, PPP1R35, PPP1R36, PPP1R3B, PPP1R3D, PPP1R3G, PPP1R42, PPP6R1, PRAC2, PRAG1, PRDM1, PRDX1, PRDX6, PRELID3B, PREX2, PRG2, PRICKLE3, PRKAR1B, PRKAR2B, PRKD2, PRMT2, PRNP, PRODH, PROK2, PROM1, PRPH2, PRPS2, PRR29, PRR5, PRR7, PRRX2, PRSS16, PRSS36, PRTN3, PRX, PSEN2, PSMC3IP, PSMD5, PSMG3, PSORS1C1, PSORS1C2, PSRC1, PTCHD4, PTGER1, PTGER2, PTGES, PTGFRN, PTGR1, PTK2B, PTN, PTPN12, PTPN14, PTPN18, PTPN22, PTPN7, PTPN9, PTPRH, PTPRN2, PTRH1, PTX3, PUM3, PVR, PXDC1, PXMP4, PYGL, PYGM, PYROXD2, QNG1, QPCTL, QPRT, RAB11FIP5, RAB17, RAB27A, RAB32, RAB33B, RAB34, RAB36, RAB38, RAB3D, RAB42, RADIL, RAET1G, RAG1, RALB, RALBP1, RAMP3, RAP1GAP2, RAP2B, RARRES1, RARRES2, RASA3, RASEF, RASGEF1A, RASGRP2, RASSF10, RASSF5, RASSF7, RASSF8, RBAK, RBKS, RBM20, RBM24, RBM46, RBM47, RBMS1, RBP1, RBP4, RBPMS, RBPMS2, RCAN1, RCAN3, RCC1L, RCN3, RDH10, RDH13, RDH5, RDM1, RELB, RELL2, RENBP, RETN, RFC2, RFESD, RFLNB, RFX2, RGN, RGS14, RGS20, RGS22, RGS4, RGS6, RHBDD2, RHBDF1, RHCG, RHEBL1, RHOD, RHOJ, RHPN1, RHPN2, RIC8A, RILP, RIN1, RINL, RIOX1, RIOX2, RIPK1, RIPOR3, RNASE10, RNASE2, RNASE4, RNASEL, RNF135, RNF148, RNF175, RNH1, RNLS, RORC, RPA3, RPGR, RPH3A, RPL39L, RPP25, RRAD, RRAS, RRBP1, RRM2B, RSPH1, RSPH14, RSPH3, RSPH9, RTL5, RTN4RL1, RUBCNL, RUNX1, RUNX3, RUSC1, RYR3, S100A10, S100A11, S100A13, S100A14, S100A16, S100A4, S100A6, S100B, S1PR3, S1PR4, SAA1, SAA2, SAA4, SACK1G, SALL4, SAMD15, SAMD9L, SARDH, SAXO2, SBNO2, SCAND3, SCG2, SCGB1D2, SCML4, SCN9A, SCNN1B, SCNN1G, SCRN1, SCX, SDC1, SDC2, SDC4, SDF2L1, SEC24D, SEC61G, SECTM1, SEL1L3, SELE, SELENOM, SELENOV, SEMA3F, SEMA6D, SERHL2, SERPINA3, SERPINA5, SERPINB6, SERPINE1, SERPING1, SERPINH1, SERTAD1, SFN, SFRP4, SGMS2, SH2D2A, SH2D4A, SH2D5, SHC1, SHFL, SHISA6, SHISA9, SHOX2, SHPK, SHROOM1, SHROOM2, SHROOM3, SIAE, SIL1, SIMC1, SIPA1L1, SIRT3, SIT1, SIX5, SKAP2, SKIDA1, SLAMF1, SLAMF6, SLC12A7, SLC12A9, SLC13A3, SLC16A11, SLC16A13, SLC16A3, SLC16A4, SLC16A6, SLC17A9, SLC18B1, SLC1A2, SLC1A3, SLC22A15, SLC22A4, SLC22A5, SLC25A20, SLC25A22, SLC25A24, SLC25A43, SLC26A4, SLC27A1, SLC27A3, SLC27A5, SLC2A10, SLC2A14, SLC2A3, SLC2A4RG, SLC2A9, SLC35D1, SLC35G2, SLC39A12, SLC39A4, SLC39A8, SLC41A2, SLC43A3, SLC44A3, SLC47A2, SLC49A3, SLC4A10, SLC4A11, SLC4A3, SLC51A, SLC60A2, SLC66A3, SLC67A1, SLC6A11, SLC6A9, SLC7A10, SLC9A1, SLC9A7, SLC9C2, SLCO4C1, SLPI, SMAGP, SMARCA2, SMIM3, SMO, SMOX, SMPD1, SMPDL3A, SMPDL3B, SMS, SMYD1, SMYD2, SNAI1, SNAI2, SNTA1, SNX10, SNX21, SNX9, SOCS1, SOCS2, SOCS3, SOD2, SOD3, SORCS2, SOST, SOWAHA, SOWAHB, SOX9, SP100, SP140L, SP5, SP6, SPAG17, SPAG4, SPATA17, SPATA18, SPATA20, SPATA32, SPATA33, SPATA6, SPATS2L, SPDYE3, SPDYE8, SPEF1, SPEF2, SPMIP6, SPON2, SPRED1, SPRED2, SPRY1, SPRY2, SPRY4, SPTBN5, SQSTM1, SREBF1, SRPX, SRPX2, SRXN1, SSBP2, SSBP4, SSC4D, SSC5D, SSH3, SSPN, SSX2IP, ST8SIA5, STAC, STAC2, STARD4, STAT4, STAT5A, STBD1, STC1, STEAP1, STEAP2, STEAP3, STK17A, STK32B, STOM, STPG1, SULT2B1, SUMF2, SUN1, SUSD2, SVOPL, SWAP70, SYCE3, SYCP2, SYDE1, SYNC, SYNJ2, SYNPO, SYPL1, SYT12, SYTL1, SYTL5, SZT2, TACSTD2, TAFA3, TAGLN, TAGLN2, TAPBPL, TAS1R1, TAX1BP3, TBC1D1, TBC1D10C, TBL2, TBX1, TBX2, TBX6, TC2N, TCAF2, TCEA3, TCF19, TCF7, TCIRG1, TCTN1, TCTN2, TEAD3, TEKT1, TEKT3, TENM1, TENT5A, TENT5B, TERT, TESPA1, TEX26, TFAP2C, TFCP2L1, TFF3, TFPI2, TFPT, TFR2, TFRC, TGFB2, TGFB3, TGFBI, TGIF1, TGM2, THBD, THBS1, THBS2, THBS4, THEMIS, THNSL2, THSD1, TICAM2, TIFA, TIMD4, TIMP1, TLCD1, TLCD4, TMBIM1, TMCO4, TMCO6, TMED4, TMED9, TMEM106C, TMEM107, TMEM140, TMEM150C, TMEM154, TMEM158, TMEM168, TMEM171, TMEM176A, TMEM176B, TMEM177, TMEM200B, TMEM205, TMEM209, TMEM216, TMEM220, TMEM231, TMEM248, TMEM255B, TMEM26, TMEM270, TMEM44, TMEM52, TMEM54, TMEM61, TMEM64, TMEM71, TMEM92, TMIE, TMPRSS15, TMPRSS3, TMPRSS7, TMSB10, TMT1B, TMTC2, TMTC3, TMUB1, TNC, TNFAIP2, TNFAIP3, TNFAIP6, TNFRSF10B, TNFRSF11B, TNFRSF12A, TNFRSF14, TNFRSF18, TNFRSF19, TNFRSF1A, TNFRSF25, TNFRSF6B, TNFSF11, TNFSF12-TNFSF13, TNFSF13, TNFSF14, TNFSF4, TNNT1, TNXB, TOLLIP, TOM1L1, TP53I13, TP63, TPM2, TPP1, TPPP3, TPRG1, TRADD, TRAF3, TRAF3IP2, TRAF5, TRANK1, TRAT1, TREML2, TRIB2, TRIM14, TRIM21, TRIM22, TRIM34, TRIM5, TRIM56, TRIM59, TRIM6, TRIP10, TRIP4, TRIP6, TRMT9B, TRPM3, TRPM4, TRPM8, TRPV3, TRPV4, TSGA10, TSHZ2, TSLP, TSNAXIP1, TSPAN18, TSPAN2, TSPAN4, TSPAN6, TSPAN9, TSPO, TSTD1, TTC12, TTC23L, TTC38, TTC39A, TTC39B, TTLL6, TTYH3, TUBA1C, TUBA4A, TUBB2A, TUFT1, TULP1, TULP2, TVP23A, TWSG1, TXLNB, UACA, UBB, UBE3C, UBQLNL, UBXN10, UBXN11, UFSP1, UGP2, ULBP1, ULBP2, ULBP3, ULK2, ULK4, UMODL1, UNC93B1, UPP1, USP53, VAMP5, VASN, VAV3, VDR, VEGFA, VEGFD, VENTX, VILL, VIM, VNN2, VOPP1, VPREB3, VRK2, VSIG8, VSTM1, VSX1, VWA1, VWA3B, VWDE, VWF, WDR38, WDR93, WEE1, WFDC2, WIPI1, WNK4, WNT1, WNT10B, WNT16, WTIP, WWC2, WWTR1, XAF1, XCL1, XG, XK, XKR8, YAP1, YDJC, YIPF1, YKT6, YY2, ZAP70, ZAR1, ZBTB42, ZC2HC1C, ZC3H12A, ZCCHC12, ZDBF2, ZDHHC1, ZDHHC12, ZDHHC23, ZFAND2A, ZFP36L2, ZG16B, ZIC1, ZIC2, ZIC4, ZIC5, ZMAT3, ZMAT4, ZMYND10, ZMYND12, ZNF12, ZNF180, ZNF211, ZNF214, ZNF217, ZNF324, ZNF324B, ZNF331, ZNF334, ZNF446, ZNF468, ZNF470, ZNF503, ZNF521, ZNF525, ZNF541, ZNF600, ZNF805, ZNF837, ZNF860, ZNF880, ZNG1A, ZNHIT2, ZRSR2, ZYX

Column: 41467_2024_52888_MOESM5_ESM.xlsx-Supplementary_table_3-Unnamed_5
Genes (54): ADAMTSL4, ADM, AEBP1, AHNAK2, ANXA1, ANXA2, ANXA5, BACE2, BEST4, BET1, C1S, C6orf141, CAST, CD109, CLIC1, CTF1, DYNLT3, EMP3, FAM114A1, FSTL1, GUSB, HDAC7, HEXB, HFE, HSD3B7, HSPB6, KHNYN, MOXD1, MSN, MYOF, PAM, PLP2, PRICKLE3, PUS3, QNG1, RCAN1, RIC8A, RNASEL, S100A10, SIPA1L1, SLC16A3, SLC25A24, SLC9A1, SPAG4, SQSTM1, STAT5A, TC2N, TRIM5, TUBA1C, ULBP2, VASN, XKR8, YIPF1, ZNF334

Column: 41467_2024_52888_MOESM5_ESM.xlsx-Supplementary_table_3-Unnamed_6
Genes (565): A2M, ABCA1, ABCC5, ABCG1, ABHD17A, ABL1, ACP2, ACP5, ACSM5, ADA2, ADAMDEC1, ADCY3, ADCY9, ADD3, AFF1, AGPAT4, AKAP11, AKAP7, AKR1B1, ALDH1A1, ALDH2, ALDH5A1, ALG13, AMT, AMZ2, ANGEL1, ANKRD36B, ANKRD6, AOAH, APMAP, APOC1, APOE, ARHGAP12, ARHGAP17, ARHGAP25, ARHGEF18, ARL4C, ARMC9, ARSD, ASRGL1, ATG14, ATM, ATP8A1, ATP8B1, ATRAID, AUH, AZU1, BBS4, BCAS3, BCL2L1, BDH2, BHLHE41, BMP2, BNIP3L, BPTF, BTBD18, BTBD2, BTN3A2, BTN3A3, C1QA, C1QB, C2, C3, CADM1, CAPRIN2, CAT, CBR4, CBX7, CCDC106, CCDC28A, CCDC92, CCL18, CCNG1, CCNG2, CD180, CD22, CD38, CD4, CD46, CD59, CD81, CD86, CDKN1C, CEBPD, CEP57, CERT1, CETP, CFD, CFH, CFLAR, CHI3L1, CHIT1, CHKA, CHN2, CHPT1, CHST12, CLEC2B, CLEC2D, CLIC2, CLIP4, CLN5, CMKLR1, CNNM3, COBLL1, COL6A1, COL8A2, COX11, CPB1, CPM, CPVL, CR1, CRABP2, CRBN, CREB3L2, CREBL2, CREG1, CRHBP, CROT, CRTAP, CRYL1, CSNK2A2, CST3, CTBS, CTDSPL, CTSA, CTSC, CTSD, CTSF, CTSK, CTSO, CTSS, CXCL12, CXCL9, CYB5A, CYB5R1, CYBRD1, CYP26B1, CYTL1, DACT1, DAPK1, DBP, DCSTAMP, DEGS1, DENND4C, DHRS3, DHRS9, DIP2A, DIP2C, DMXL1, DNASE2, DNASE2B, DNM3, DOP1B, DPEP2, DSC2, DTNB, ECH1, EFHC1, EIF2D, EIF3E, ELANE, EMP2, ENTR1, EPB41L2, EPHX1, ERBIN, EVA1B, EYA2, F11R, F8, FAABTP, FABP3, FABP4, FAM13A, FAM8A1, FAXDC2, FBXW12, FBXW2, FCGR2A, FCGR2B, FCGR2C, FCMR, FEM1B, FEM1C, FEZ2, FGD2, FGD6, FHIT, FKBP9, FLCN, FNDC3A, FOLR2, FOXO3, FOXRED2, FRMD4A, FXYD5, FXYD6, FYB1, FZD2, GAA, GADD45B, GADD45G, GALC, GALNT12, GALNT14, GAS6, GATAD1, GCHFR, GDE1, GFRA2, GLCE, GM2A, GNG10, GNG7, GNS, GPNMB, GPRC5B, GPX3, GRN, GSDME, GTF2H3, GUSB, GYPC, HACD3, HAUS2, HEBP1, HEXA, HEXB, HFE, HGF, HLA-DMA, HLA-DMB, HLA-E, HRH1, HS2ST1, HS3ST2, HSD17B11, HSD17B14, HSD17B8, HSDL2, HSPA4, HTR2B, HTR7, HYI, IDUA, IFI16, IFIT2, IGF1, IL11RA, IL17RC, IL2RA, IQCK, IQGAP2, IRAG2, IRF8, IRS2, ISCU, ITGB5, ITM2B, IVNS1ABP, KCNJ1, KCNJ5, KCTD12, KDM3A, KDSR, KIAA0930, KIZ, KLF7, KLHDC2, KLHL21, KLHL24, LACTB2, LAMB2, LDAF1, LDB1, LGALS8, LGR4, LIAS, LILRB4, LIPA, LIPT1, LITAF, LMBRD1, LPCAT3, LPL, LRP1, LRP5, LRPAP1, LRRC8D, LTBP3, LTC4S, LXN, LY9, LZTFL1, MAGEH1, MAN1A1, MANBA, MAP3K12, MAP3K5, MAPK12, MAT2A, MCOLN1, ME1, MFHAS1, MGAT1, MICAL1, MITF, MMP2, MMP7, MOSPD1, MOSPD2, MPC2, MPO, MPPE1, MROH7, MS4A6A, MTMR1, MXI1, MYCBP2, MYLIP, MYO1D, MYO9B, NAAA, NADK, NAGK, NAGLU, NBN, NBPF1, NEB, NGLY1, NINL, NKTR, NME3, NME8, NQO2, NR1D2, NR1H3, NR2C1, NREP, NRIP1, NUCKS1, NUPR1, OARD1, ORAI3, OSBPL1A, P2RX4, P2RX7, P2RY13, PADI2, PAM, PARP8, PBLD, PBXIP1, PCYOX1, PDE4DIP, PDGFC, PDK2, PDK4, PEBP1, PER3, PFKFB3, PHACTR1, PHYH, PIGT, PIK3CD, PIK3IP1, PIK3R1, PINK1, PIP, PIPOX, PKD2L1, PLA2G15, PLA2G4C, PLCL2, PLCXD1, PLD3, PLEKHA1, PLEKHA2, PLIN2, PLPP3, PLTP, PLXDC1, PLXDC2, PLXNC1, PPAT, PPFIBP2, PPIG, PPM1H, PPP1R10, PPP2R5C, PRCP, PRG2, PRKAR2A, PRKCSH, PRNP, PROS1, PRPSAP1, PRR11, PTER, PXDC1, RAB20, RAB38, RABGAP1L, RALBP1, RANBP10, RAP2B, RARRES1, RASL10A, RBP1, RHOBTB1, RNASE6, RNASET2, RNF13, RNF130, RPGRIP1, RPH3AL, RPL31, RPP25, RPS6KA2, RRAGD, RWDD1, S100PBP, S1PR1, SAMD4A, SAT1, SCAMP1, SCARB1, SCARB2, SCML1, SCN1B, SCPEP1, SDC3, SDR39U1, SDS, SEC14L1, SEC31B, SECTM1, SEL1L3, SEMA4A, SEPHS2, SEPTIN10, SERPINF1, SERPING1, SESN1, SH3GLB2, SH3YL1, SIDT1, SIGLEC15, SIPA1L1, SIRT1, SLC15A3, SLC16A7, SLC17A5, SLC19A2, SLC25A20, SLC25A36, SLC29A1, SLC29A3, SLC2A4RG, SLC35E1, SLC46A3, SLC47A1, SLC5A3, SLC8B1, SLCO2B1, SMAD1, SMARCD3, SMN1, SMPDL3A, SNX5, SOCS6, SORBS3, SP100, SPARC, SPATA7, SPIN1, SPINT2, SREBF1, SRGAP3, SRI, SRPK2, SRPX, ST6GALNAC2, STAM, STARD13, STAT5A, STK24, STMN1, STX7, SULT1C2, SYK, TASL, TBC1D15, TBC1D22A, TBC1D2B, TBC1D5, TBC1D9, TCEA2, TCF4, TCN2, TCTN1, TDP2, TDRD3, TENT5A, TESK2, TEX2, THADA, THUMPD1, TIMP2, TIMP3, TK2, TKT, TLR4, TLR5, TLR7, TM7SF3, TMEM140, TMEM144, TMEM268, TMEM62, TMT1A, TNFAIP2, TNFRSF14, TOMM20, TOR1AIP1, TPRA1, TRIM14, TRIM32, TSC22D1, TSPAN4, TTBK2, TXK, UBE2D1, UCHL1, USP34, VEGFB, VPS8, VWA5A, WASHC4, WDR19, WDR91, WNK1, WSB1, WWP1, ZBTB20, ZC2HC1A, ZCCHC14, ZDHHC14, ZFAND1, ZFYVE16, ZMYM3, ZMYND11, ZNF160, ZNF248, ZNF331, ZNF358, ZNF395, ZNF573, ZNF589, ZNF611, ZNF665, ZNF688, ZNF721, ZNF91, ZZZ3
